Paper: PMC8878868
Gene lists read by software from the paper's tables and supplementary files (Rummagene). Names were converted to human gene symbols, whatever the organism studied; row order is not kept.

Column: jpm-12-00208.nxml--Gene_ID
Caption: expressed proteins were chosen for mass spectrometry from the list of differentially expressed proteins. **Table 1**  List of upregulated proteins between OSMF, OSCC and normal tissues identified using MALDI-TOFMYL1HSPA8ENO3ENO1LUMCA2CA1GSTP1HBBKRT9KRT3KRT6CHBA1ALBANXA2VIMYWHAESERPINB4MYL6PFN1HSP90AA1KRT77DCD
Genes (23): ALB, ANXA2, CA1, CA2, DCD, ENO1, ENO3, GSTP1, HBA1, HBB, HSP90AA1, HSPA8, KRT3, KRT6C, KRT77, KRT9, LUM, MYL1, MYL6, PFN1, SERPINB4, VIM, YWHAE
